Paper: PMC10328411
Source: Rummagene, which extracts columns of genes from supplementary tables. Genes are given as human symbols even where the study used another organism, and not in the table's order.

Column: sciadv.adg9593_sm.pdf-0-Symbol
Caption: Figs. S1 to S30Tables S1 to S3  Click here for additional data file
Genes (9): ACTBL2, CRYAB, GET1-SH3BGR, H3C2, HSPA1A, PNOC, PSG8, TMED7-TICAM2, USP17L2
